Paper: PMC7530053
Gene lists read by software from the paper's tables and supplementary files (Rummagene). Names were converted to human gene symbols, whatever the organism studied; row order is not kept.

Column: v1.xml-Table_2-Gene
Genes (9): VEGFB, CD86, SOCS3, IL10, IL6, GFAP, LCN2, MAP2, CCL2
